Paper: PMC13665580
Gene lists read by software from the paper's tables and supplementary files (Rummagene). Names were converted to human gene symbols, whatever the organism studied; row order is not kept.

Column: NIHMS2192986-supplement-Supplemental_Information.pdf-4-Type
Genes (8): CTNNB1, ARID1A, TP53, ACVR2A, RPL22, APC, PTEN, CDKN2A

Column: NIHMS2192986-supplement-Tables_S2.xlsx-Table_S2B-Table_S2B_The_information_of_genes_for_target_sequencing_related_to_Figure_1
Genes (64): WDR47, CTC1, SETD5, TLCD4, SMG1, PIK3IP1, PRKD1, IRAG1, PIEZO2, ZNF721, TNS2, STAT3, TP53, PSKH2, SIX1, ALB, KDR, NTRK1, RB1, TET3, SF3B1, KIF5C, CTNNB1, RTN4, TTN, ATR, FRK, APC, PER3, KMT2B, INHBE, ERBIN, ABL1, SCAF4, ARID1B, SMIM3, RPL22, CIDEA, CCN1, CDKN2A, NOTCH3, ARID2, TMEM245, SMARCA1, TERT, KMT2E, CHI3L1, PLCE1, GNAS, IL6ST, ATRX, TNS3, FBXO7, ACVR2A, TRIM23, JAK1, NUMA1, FAT2, NRXN1, HNF1A, KIF1B, ARID1A, KMT2C, GLI1

Column: NIHMS2192986-supplement-Tabels_S4.xlsx-Table_S4A-Table_S4A_Comparison_of_CFG_alteration_frequencies_between_veHCC_and_later-stage_HCC_related_to_Figure_2
Genes (32): BAP1, BMP5, KEAP1, ARID1A, ARID1B, IL6ST, CDKN1B, AXIN1, TSC2, NRAS, APOB, RB1, APC, PIK3CA, EGFR, KRAS, PTEN, RPL22, CTNNB1, JAK1, MYC, ALB, HNF1A, TSC1, FGA, ACVR2A, CDKN2A, BRD7, TERT, TP53, MET, ECHS1

Column: NIHMS2192986-supplement-Tables_S6.xlsx-Table_S6A-Table_S6A_The_list_of_cancer_functional_genes_CFGs_related_to_Figure_2; NIHMS2192986-supplement-Tables_S6.xlsx-Table_S6B-Table_S6B_CFG_alterations_in_cancer-prone_and_undetermined_DNs_related_to_Figure_2; NIHMS2192986-supplement-Tables_S6.xlsx-Table_S6C-Table_S6C_CFG_alterations_in_cancer-prone_DNs_and_their_paired_veHCCs_related_to_Figure_2; NIHMS2192986-supplement-Tables_S6.xlsx-Table_S6D-Table_S6D_CFG_mutations_in_4_evolutionarily_unrelated_DNs_and_veHCCs_related_to_Figure_2
Genes (37): APC, AXIN1, TERT, FGA, MDM4, HNF1A, MYC, TP53, ALB, RB1, NRAS, ECHS1, PIK3CA, KRAS, ARID2, IL6ST, PRDM11, ARID1A, ACVR2A, CTNNB1, CDKN2A, ARID1B, PTEN, TSC1, MET, BMP5, BRD7, JAK1, CDKN1B, RPS6KA3, KEAP1, TSC2, BAP1, RPL22, NFE2L2, APOB, EGFR

Column: NIHMS2192986-supplement-Table_S7.xlsx-Sheet1-Unnamed_2
Genes (6): DAB2, ADGRG1, TGFB1, TPX2, FOXP3, TNFRSF9

Column: NIHMS2192986-supplement-Table_S7.xlsx-Sheet1-Unnamed_3
Genes (6): CD27, STAT5A, ACTA2, AFAP1L2, PRC1, PLAU

Column: NIHMS2192986-supplement-Table_S7.xlsx-Sheet1-Unnamed_4
Genes (6): FOXM1, PDCD1, TAGLN, DUSP4, CCND2, TAX1BP3

Column: NIHMS2192986-supplement-Table_S7.xlsx-Sheet1-Unnamed_5
Genes (5): CD4, RUNX2, CD274, CD38, COL1A1

Column: NIHMS2192986-supplement-Table_S7.xlsx-Sheet1-Unnamed_6
Genes (6): CD8A, COL1A2, CTLA4, RAC2, TNFRSF13B, TGIF2

Column: NIHMS2192986-supplement-Table_S7.xlsx-Sheet1-Unnamed_7
Genes (6): MCM2, CD8B, COL2A1, TNFRSF9, LAG3, FZD2

Column: NIHMS2192986-supplement-Table_S7.xlsx-Sheet1-Unnamed_8
Genes (6): H2AZ1, CHST12, BTLA, IL10RA, COL3A1, PRKCD

Column: NIHMS2192986-supplement-Table_S7.xlsx-Sheet1-Unnamed_10
Genes (5): PCNA, PRKX, CD5, COL6A1, WHRN

Column: NIHMS2192986-supplement-Table_S7.xlsx-Sheet1-Unnamed_11
Genes (5): COL6A2, SIT1, UBE2C, EOMES, FZD7
